Paper: PMC11555007
Gene lists read by software from the paper's tables and supplementary files (Rummagene). Names were converted to human gene symbols, whatever the organism studied; row order is not kept.

Column: ENE-31-e16461-s001.docx-1-HGNC_ID; ENE-31-e16461-s001.docx-1-Approved_symbol
Genes (52): SOX10, GJB1, MEN1, NR3C2, TSHR, CHD7, ANOS1, LITAF, GJB3, PMP2, EGR2, TTR, SCN11A, SCN9A, PMP22, CDKL5, GJB6, CASR, GJB2, FIG4, SCN10A, NOTCH2, PROKR2, GDAP1, FGFR3, SRD5A2, FGFR1, CDKN1B, AR, SEPTIN9, GLA, GPR101, OTOF, MECP2, SLC26A4, MFN2, PROK2, STRC, GSN, MPZ, AIP, FOXG1, SH3TC2, CDC73, ALPL, JAG1, ATP7B, ESR1, SHOX, FMR1, NR3C1, NEFL
